Paper: PMC12353841
Source: Rummagene, which extracts columns of genes from supplementary tables. Genes are given as human symbols even where the study used another organism, and not in the table's order.

Column: 41591_2025_3834_MOESM3_ESM.xlsx-SuppTbl8-Unnamed_2
Genes (252): ABL2, ACAA1, ACAN, ACHE, ACP5, ACRV1, ADA2, ADAM22, ADAMTS3, ADSL, ADSS2, AGRP, AMY2B, ANTXR2, ANXA10, APOA1, APOL3, ARG1, ARHGAP36, ARHGEF16, ARHGEF2, ATF6, ATP5PF, B3GNT4, B4GALT2, BCL2L10, BEX2, BMP6, BSG, C1D, C1QC, C1QL1, C6, C7, CA10, CA12, CBLIF, CBS, CCK, CCL11, CCL24, CCL27, CD22, CD28, CD74, CDH11, CFH, CGA, CGGBP1, CHCHD10, CHL1, CHST4, CLEC9A, CLSTN1, CLSTN2, CNDP1, CNTFR, COA7, COL9A3, COMMD6, CPA2, CREBBP, CRTAC1, CRYL1, CST5, CST7, CT45A3, CTNNB1, CTSC, CXCL12, CXCL2, CYB561D1, DCTPP1, DLG3, DLST, DOC2B, DPEP1, DRAP1, DUSP15, ECE1, EDA2R, EGFR, EIF1AX, EPHA4, EXOSC5, FBXL4, FGF9, FGFBP3, FHL1, FLT1, FURIN, FUT7, GATAD1, GCNT1, GDNF, GHR, GIMAP4, GJD2, GLT8D1, GNLY, GPD1, GPHA2, GPNMB, GTF2F2, GZMB, GZMH, HAMP, HAO1, HGF, HMOX1, HRG, HS6ST3, ICAM4, IFIT2, IFNL2, IGF1, IGF2R, IGLL1, IL13RA1, IL17F, IL32, IL36A, INHBA, ITGB6, IZUMO4, JAG1, KAT2A, KIR3DS1, KLHL7, LCN1, LECT2, LEFTY2, LILRA2, LPO, LRCH4, LRP12, LRP2, LRRN1, MACROD2, MAD1L1, MAGEA6, MAGIX, MARVELD2, MATK, MB, ME1, MFAP5, MMEL1, MMP2, MPZ, MPZL1, MRAP, MSMP, MSRB3, MXRA8, MYBPC3, MYZAP, NAMPT, NBR1, NDP, NDST1, NEIL2, NID1, NIF3L1, NLGN1, NPPA, NPTXR, NRBF2, NUDT14, NUDT15, OCIAD1, OPTC, PCDH10, PCLAF, PCNA, PCSK1, PDXK, PHB2, PI3, PIK3IP1, PKLR, PLA2G7, POLI, PPY, PROC, PROM1, PRSS27, PRSS3, PSG7, PSMD5, PSPN, PTGDS, PTN, PTPN13, PUS7, RAP1GAP, RCAN1, RFX5, RTF2, SAA1, SAXO6, SCARA5, SCG3, SEMA4G, SERPINA11, SERPINA12, SERPINA3, SERPINB2, SFRP1, SFRP4, SFTPD, SGK1, SIRT5, SNF8, SOST, SPACA1, SPAG11B, SPC25, SPECC1, SPINK1, SPINK9, SPON1, SSBP1, STC1, SUSD1, SWAP70, SYCE1L, SYNGR3, TEX29, TGFBR1, THBS2, TIMP4, TLL1, TLR5, TMED2, TMEM132B, TMEM132D, TNFRSF4, TPPP3, TPSB2, TRDMT1, TTC9B, UAP1, UST, VAT1, VEGFC, VPS26B, YAP1, YY2, ZCCHC18, ZFAND5, ZHX2

Column: 41591_2025_3834_MOESM3_ESM.xlsx-SuppTbl12-Unnamed_4; 41591_2025_3834_MOESM3_ESM.xlsx-SuppTbl12-Unnamed_6
Genes (5): LRRN1, NPTXR, PRKCSH, SPC25, TBCA
